Paper: PMC10945015
Source: Rummagene, which extracts columns of genes from supplementary tables. Genes are given as human symbols even where the study used another organism, and not in the table's order.

Column: Table1.docx-0-Abbreviation
Genes (91): ANG, ANGPTL3, AOC3, APOM, C1QTNF1, C2, CA1, CA3, CA4, CCL14, CCL18, CCL5, CD46, CD59, CDH1, CES1, CFHR5, CHL1, CNDP1, COL18A1, COMP, CR2, CRTAC1, CST3, DEFA1, DPP4, EFEMP1, ENG, F11, F7, FAP, FCGR2A, FCGR3B, FCN2, FETUB, GAS6, GNLY, GP1BA, ICAM1, ICAM3, IGFBP3, IGFBP6, IL7R, ITGAM, KIT, LCN2, LILRB1, LILRB2, LILRB5, LTBP2, LYVE1, MBL2, MEGF9, MET, MFAP5, NCAM1, NID1, NOTCH1, NRP1, OSMR, PAM, PCOLCE, PLA2G7, PLTP, PLXNB2, PRCP, PROC, PRSS2, PTPRS, QPCT, REG1A, REG3A, SAA4, SELL, SERPINA5, SERPINA7, SOD1, SPARCL1, ST6GAL1, TCN2, TGFBI, TGFBR3, THBS4, TIE1, TIMD4, TIMP1, TNC, TNXB, UMOD, VASN, VCAM1
